Paper: PMC12514315
Gene lists read by software from the paper's tables and supplementary files (Rummagene). Names were converted to human gene symbols, whatever the organism studied; row order is not kept.

Column: 41467_2025_Article_64070.nxml-Table_1-Gene
Genes (5): CXCL12, FURIN, GJA1, IL6R, TBC1D32

Column: 41467_2025_64070_MOESM4_ESM.xlsx-2A_NHCFV-Gene
Genes (1407): AAK1, AAMP, AARS2, ABCA1, ABCA7, ABCB9, ABCC10, ABCF2, ABHD1, ABHD16A, ABI3BP, ABLIM1, ACAD11, ACADVL, ACAP1, ACBD4, ACHE, ACKR4, ACSL1, ACTR8, ACVR2A, ACYP1, ACYP2, ADAMTS17, ADAT1, ADCY6, ADGRA3, ADK, ADO, ADORA2A, ADRA1B, AFG2A, AGAP1, AGGF1, AGTRAP, AHCYL1, AHDC1, AKAP12, AKAP13, AKIRIN2, AKT1S1, AKTIP, ALDH1B1, ALDH2, ALG9, ALKBH2, ALPK1, AMDHD2, AMPD2, ANAPC1, ANAPC5, ANK2, ANKFY1, ANKMY2, ANKRD10, ANKRD28, ANKRD34A, ANKRD37, ANPEP, ANXA2R, ANXA4, AP1AR, AP1S3, AP2M1, AP3B1, AP3M1, AP3S1, AP3S2, AP4B1, APEH, APOC1, APOLD1, APOM, APPL1, ARAP1, ARHGAP28, ARHGEF12, ARHGEF26, ARHGEF7, ARID5B, ARL16, ARL5B, ARL6IP4, ARL9, ARMC1, ARNT, ARRDC4, AS3MT, ASCC2, ASH1L, ASIC1, ASPH, ATG12, ATG16L1, ATG16L2, ATG7, ATP1A1, ATP2A1, ATP5F1B, ATP5IF1, ATP5MC1, ATP5MJ, ATP6AP1, ATP6V0A2, ATP6V0E2, ATP8B3, ATPAF1, ATRAID, ATXN1, ATXN2, ATXN2L, ATXN7, ATXN7L3B, AUNIP, BACC1, BACE2, BACH1, BACH2, BAG6, BAK1, BANK1, BAZ1B, BAZ2A, BAZ2B, BBS2, BCAP29, BCAR1, BCKDK, BCL2L10, BCL7B, BCR, BCS1L, BEND3, BET1, BFSP1, BHLHE41, BLTP3A, BLZF1, BMAL1, BMI1, BMP1, BOD1, BOD1L1, BRAF, BRD8, BRIX1, BTBD9, BTD, BUD13, BZW2, C10orf88, C11orf96, C12orf76, C16orf46, C17orf100, C18orf32, C1GALT1, C1S, C2orf42, C5orf15, C5orf22, C5orf34, C6orf47, C6orf89, C8orf58, C9orf72, CA13, CABIN1, CACNA1G, CACNB1, CACNG7, CAD, CAGE1, CALCOCO2, CALCRL, CALD1, CAMK2D, CAMK2G, CAMLG, CAPG, CAPS2, CARD6, CARS2, CASC3, CASP7, CASP9, CAV1, CAV2, CBR1, CCDC117, CCDC12, CCDC137, CCDC170, CCDC66, CCDC78, CCDC97, CCHCR1, CCL2, CCM2, CCN2, CCNB1IP1, CCND1, CCNE2, CCNT1, CCT8, CD58, CD63, CD68, CD83, CDC73, CDIPT, CDK6, CDK8, CDKN1A, CDKN1B, CDKN2A, CDKN2B, CDKN2C, CENPL, CENPW, CEP41, CFAP206, CFAP263, CFAP36, CFAP53, CFAP68, CFAP90, CFB, CFDP1, CFL2, CHCHD1, CHD9, CHID1, CHPF, CHRAC1, CHTF18, CIAO3, CIAPIN1, CIDEB, CISD2, CITED2, CLASP1, CLCN6, CLCN7, CLDND2, CLEC14A, CLHC1, CLIC1, CLIC4, CLINT1, CLIP1, CLIP4, CLK4, CMBL, CMIP, CMPK1, CMTM7, CNN2, CNNM2, CNP, CNPY4, COASY, COBLL1, COG5, COL21A1, COL3A1, COL4A1, COL4A2, COPB2, COPS4, COPS6, COQ9, CORO1C, COX6B2, COX7A2L, COXFA4L2, CPAP, CPEB2, CPEB4, CPED1, CPNE5, CPT1A, CRAMP1, CROCC, CRYAB, CSGALNACT2, CSK, CSNK1G1, CSNK2A2, CSNK2B, CST3, CTDSP1, CTDSPL2, CTSB, CTTN, CXCL12, CYB561, CYC1, CYFIP2, CYP46A1, CYTH1, CYTH3, DACT3, DAGLB, DALRD3, DARS2, DAZAP1, DBN1, DCAF16, DCAKD, DCBLD1, DCLK2, DCLRE1A, DCLRE1B, DCUN1D2, DCUN1D3, DDAH2, DDB2, DDR1, DDX27, DDX39B, DEF6, DENND1A, DENND4B, DENND6B, DERL1, DET1, DGKG, DGKQ, DHDDS, DHRS1, DHX36, DHX38, DHX58, DISP2, DIXDC1, DLG4, DLK2, DLST, DMTN, DMWD, DNAH10, DNAJB4, DNAJC14, DNAJC16, DNAJC30, DNAJC7, DNAJC8, DNASE1L2, DNLZ, DNPEP, DOCK10, DOCK5, DOCK6, DOCK7, DOK4, DOT1L, DPAGT1, DPH3, DPY19L3, DPYSL2, DRC11, DROSHA, DSE, DSTN, DTNBP1, DTX4, DUS4L, DUSP10, DVL3, DXO, DYNC1I1, DYNLT2B, E4F1, EBF2, EDEM2, EDNRA, EEF2, EFCAB6, EFNB3, EFR3A, EGR2, EHBP1, EHD1, EIF2B2, EIF3D, EIF4A1, EIF4G1, EIF5, ELN, ELP3, EMC3, EME2, EMILIN1, EML2, ENHO, ENOPH1, EPB41L2, ERBB2, ERBB3, ERI3, ESYT2, ETFB, ETV1, EVA1C, EYA3, EZH1, F12, FAAP20, FADD, FADS1, FADS2, FAF1, FAHD1, FAM117B, FAM131C, FAM133B, FAM13B, FAM162A, FAM167A, FAM174B, FAM217B, FAM24B, FAM50A, FAM89B, FAR1, FASN, FAU, FBLIM1, FBRS, FBXL20, FBXO24, FBXO32, FBXO33, FBXO48, FCHO1, FDX1, FDXACB1, FEN1, FES, FGD6, FGF1, FHL3, FIS1, FLT1, FLYWCH2, FMC1-LUC7L2, FN1, FNDC3B, FOXC2, FOXL1, FRK, FRMD5, FRY, FSIP1, FSIP2, FTO, FUBP1, FURIN, FUS, FXR1, GAL3ST4, GAMT, GAS6, GATA4, GATAD1, GATAD2A, GDF15, GDI1, GDPD5, GET1, GFER, GFPT1, GGT7, GIPC2, GIPR, GIT2, GJA1, GLI2, GLIS3, GLMP, GLP2R, GLTP, GMCL1, GMIP, GNAI2, GNAI3, GNB2, GNPTAB, GOLIM4, GORAB, GOSR2, GPAM, GPANK1, GPC2, GPER1, GPR157, GPR19, GPSM1, GRAMD1A, GSN, GSTM4, GSTO2, GTF2H4, GTF2I, GULP1, GZF1, H2AZ2, HACL1, HAGH, HAGHL, HAUS8, HBP1, HDAC4, HDAC9, HEBP2, HECA, HERC1, HERPUD1, HEXIM1, HEXIM2, HEYL, HGS, HHIPL1, HIC1, HIF1A, HINT3, HIP1R, HIPK1, HIPK2, HIVEP3, HK1, HLA-B, HLA-DPA1, HLA-DPB1, HMBS, HMG20A, HMGA1, HMGCR, HMGN1, HNRNPDL, HNRNPUL1, HPS1, HSD17B6, HSD3B7, HSPB2, HSPB7, HYAL2, HYOU1, IDUA, IER3, IFI35, IFIT3, IFNGR2, IFRD1, IFRD2, IFT140, IFT22, IFT56, IFT80, IGF1R, IGF2BP1, IGF2BP2, IGFBP1, IGFBP3, IGFBP4, IGFBP7, IKZF4, IL11, IL12A, IL17RB, IL6R, ILRUN, IMP3, IMPDH2, INAFM2, ING1, INPP5B, INSR, INTS8, IP6K2, IQCK, IQGAP1, IREB2, IRF1, IRF5, IRS1, IRX3, IRX5, ISCA2, ISG20, ITGA10, ITGA7, ITGAE, ITGB3, ITPK1, ITPKA, JADE1, JADE2, JMJD1C, JMJD8, JPH2, KANK2, KAT8, KCTD11, KCTD6, KDM2B, KHK, KHNYN, KIF20A, KNOP1, KNSTRN, KPNA4, KPNB1, KRABD3, LACTB, LAMB1, LAMTOR4, LAMTOR5, LAT2, LBH, LCLAT1, LDLR, LDLRAD3, LEO1, LHFPL2, LIFR, LIMK1, LIMS2, LIN54, LIPA, LIPG, LIX1L, LMCD1, LMOD1, LOX, LOXL1, LPAR2, LRCH4, LRIF1, LRIG3, LRP1, LRP2BP, LRRC14, LRRC47, LRRC59, LSM6, LSM7, LSP1, LTB4R, LTB4R2, LTBP2, LTBP3, LUC7L2, LY6K, LZTR1, MACF1, MAD2L1, MADD, MAEA, MAFF, MAN2C1, MANBA, MANSC1, MAP1A, MAP3K11, MAP3K13, MAP3K7CL, MAP4, MAPK13, MAPK14, MARK4, MAST4, MAT2A, MBLAC1, MBNL1, MBTD1, MCC, MCFD2, MCL1, MCM9, MDFIC, MDH1, MECOM, MED1, MED10, MED31, MED8, MESP1, MEST, METRN, METTL14, METTL17, MEX3C, MFAP1, MFN2, MGA, MIDEAS, MIEN1, MIER3, MIX23, MKRN2, MLH3, MLLT3, MLST8, MLX, MMADHC, MMP14, MMP24, MNT, MOCS2, MORF4L1, MPHOSPH9, MRAS, MRFAP1L1, MRGBP, MRPL12, MRPL34, MRPL48, MRPL49, MRPL52, MRPL9, MRPS31, MRPS34, MRPS35, MRTFA, MSH5, MSL2, MSRB1, MT2A, MTAP, MTFMT, MTFP1, MTFR1, MTHFD1, MTHFR, MTMR12, MTRF1, MTRFR, MTRR, MYADM, MYEOV, MYO9B, MYRF, N4BP1, N4BP3, NAA16, NAA38, NAALAD2, NAALADL1, NAGLU, NANS, NAP1L1, NAPB, NAPG, NAT14, NBEAL2, NCAPG, NCKAP5L, NCKIPSD, NCOA7, NCOR2, NCR3LG1, NDST2, NDUFA1, NDUFAF3, NDUFAF4, NDUFAF6, NDUFB10, NECAP2, NEK9, NFAT5, NFATC2, NFATC2IP, NFATC4, NFE2L1, NFKB1, NFRKB, NFYC, NHLRC2, NHSL1, NIFK, NIM1K, NKIRAS2, NLGN2, NMD3, NME3, NME7, NME9, NOA1, NOL12, NOP9, NOS3, NPC1, NPC2, NPLOC4, NPM1, NPPB, NR1D1, NR1H3, NR2F6, NR3C1, NRCAM, NRDE2, NREP, NRG4, NSD1, NSUN2, NSUN6, NT5C2, NUBP2, NUDC, NUDT17, NUDT6, NUP93, NYAP1, NYNRIN, OAZ3, OGFOD2, ORAI1, ORC3, ORMDL2, ORMDL3, OS9, OSBPL5, OSTC, OVCA2, OXLD1, P2RX4, P2RX7, P4HA3, P4HTM, PA2G4, PABPC4, PABPN1, PACS1, PAK2, PAMR1, PARP12, PARP2, PARP4, PAXIP1, PBX4, PCDH1, PCK2, PCMTD1, PDCD10, PDE3A, PDGFD, PDIA5, PDLIM1, PDLIM7, PDS5B, PEAK1, PEX1, PEX11B, PEX5, PGF, PHB1, PHC2, PHLPP2, PHPT1, PI4KA, PIAS3, PIGU, PIH1D2, PIK3CA, PIM3, PITPNM2, PITX2, PITX3, PKIB, PKMYT1, PKNOX1, PKP1, PKP4, PLAU, PLCB2, PLCE1, PLCL2, PLEKHA3, PLEKHA7, PLEKHF1, PLEKHF2, PLEKHG3, PLEKHO1, PLK2, PLK3, PLOD3, PML, PNKD, PNKP, PNPLA3, PNRC1, POFUT4, POLD2, POLM, POLR1G, POLR2B, POLR2C, POLR3GL, POP5, POPDC3, POU2F1, PPARG, PPFIA1, PPIL1, PPIL2, PPM1L, PPP1R12C, PPP1R13L, PPP1R3D, PPP2R3C, PPP6R3, PRC1, PRDM1, PRDM16, PRDM5, PRELID1, PREX1, PRIM1, PRIM2, PRKAR2B, PRKCG, PRKCH, PRKD2, PRMT2IP, PROCR, PRORP, PRPF6, PRR14, PRR16, PRR29, PRR5L, PRR7, PRRC2A, PRRT3, PRRX1, PRSS3, PSAP, PSMB6, PSMB7, PSMC3IP, PSMD2, PSMD5, PSMD9, PSMG1, PSORS1C1, PSTK, PTEN, PTGES3, PTGFRN, PTK2, PTK2B, PTPN1, PTTG1IP, PXMP4, PYM1, QPCTL, QTMAN, RAB11B, RAB23, RAB24, RAB26, RAB27A, RAB2A, RAB42, RAB43, RABEP2, RAC1, RAD1, RAD23B, RAD51C, RAE1, RAG1, RAI1, RAI14, RALA, RANGRF, RARA, RASGRP1, RASSF1, RBL2, RBM15, RBM19, RBM48, RBM8A, RBMS1, RBMS2, RBPJ, RCAN1, RCC1, REEP3, REEP4, RELA, REPIN1, RERE, REST, REXO1, RFTN1, RFX3, RFXANK, RGS14, RGS19, RGS2, RGS4, RHEB, RHOBTB1, RHOF, RILPL1, RIMOC1, RIOK1, RMDN3, RNF113A, RNF207, RNF43, RNF6, RNPEP, RPGRIP1L, RPL10A, RPL17, RPL18A, RPL19, RPL22, RPL27, RPL37, RPL37A, RPL8, RPS15, RPS15A, RPS2, RPS26, RPS27A, RPUSD1, RSAD1, RUNX2, SAC3D1, SACS, SAMM50, SARNP, SAV1, SAYSD1, SBK1, SCAMP1, SCAMP5, SCN3A, SCUBE3, SDC4, SDCBP2, SDF2L1, SDR39U1, SEC13, SEC24C, SEC31A, SELL, SEMA3B, SEMA5A, SEMA5B, SENP5, SEPSECS, SERINC1, SERP1, SERPINH1, SERPINI1, SETD1A, SETD2, SETD5, SETD9, SF3A3, SF3B2, SFR1, SGSM2, SH2B1, SH2D4A, SH3BGRL3, SH3PXD2A, SH3TC1, SHISA4, SHISA5, SHLD1, SHMT2, SIAH2, SIK3, SIN3A, SIPA1L1, SKI, SKIDA1, SLBP, SLC11A1, SLC16A11, SLC16A13, SLC19A2, SLC1A2, SLC1A4, SLC1A5, SLC22A3, SLC25A10, SLC25A17, SLC25A20, SLC25A33, SLC25A35, SLC26A4, SLC26A6, SLC35A1, SLC35B2, SLC35B3, SLC39A8, SLC44A1, SLC5A6, SLC7A7, SLC7A8, SLC9D1, SLK, SLX9, SMAD3, SMAD9, SMAP1, SMARCC2, SMC4, SMG5, SMG6, SMG7, SNAP29, SNAPC1, SND1, SNF8, SNRPA1, SNRPC, SNRPD2, SNU13, SNUPN, SNX15, SNX33, SNX6, SOBP, SOCS2, SORT1, SPACDR, SPAG4, SPATA20, SPATS2L, SPNS1, SPPL2B, SPRED1, SPRED2, SPRY1, SPRY2, SPSB3, SPTY2D1, SRBD1, SRD5A1, SRP72, SRR, SRRM2, SRRT, SRSF8, SSC5D, ST20-MTHFS, STAG1, STAG3, STAM, STAMBPL1, STARD10, STAT1, STK33, STK38, STOML1, STX1B, STX4, STX5, STXBP6, SULF2, SUOX, SUPT4H1, SUSD6, SYCP2, SYNGR1, SZT2, TAF12, TAF2, TAF6, TAGAP, TANC1, TAX1BP1, TBC1D12, TBC1D17, TBC1D2, TBC1D32, TBKBP1, TBL3, TBX2, TCEA2, TCF19, TDRD7, TEAD3, TEK, TELO2, TENT4A, TESK1, TEX14, TEX2, TFPI, TFPI2, TGFB1, THOC7, TIA1, TIFA, TIMM17A, TIMP4, TLCD5, TLL1, TLN2, TMBIM1, TMBIM6, TMED10, TMED2, TMEM102, TMEM106A, TMEM150A, TMEM150C, TMEM170A, TMEM177, TMEM198, TMEM204, TMEM253, TMEM258, TMEM41A, TMEM45A, TMEM62, TMEM79, TMEM91, TMT1B, TNFRSF21, TNFSF12, TNFSF13, TNS1, TOLLIP, TOP2A, TP53BP1, TP53INP1, TP53INP2, TPK1, TRABD, TRAF1, TRAF5, TRAF6, TRAPPC14, TRDMT1, TRIB1, TRIM35, TRIM56, TRIM59, TRMO, TRMT61A, TRNAU1AP, TRPC1, TRPC4AP, TSEN2, TSKU, TSN, TSPAN13, TSPAN31, TSPAN8, TSPYL4, TSR1, TSSC4, TTC7A, TTLL4, TUFM, TUSC1, TUT1, TUT4, TWIST1, TXNIP, TXNL4B, TYW1B, UBA5, UBASH3B, UBE2D3, UBE2G1, UBE2L3, UBE2R2, UBE2Z, UBXN11, UBXN4, UFSP1, ULK3, UNC5C, UNG, UPF3A, UPF3B, UQCR10, UQCRC1, USE1, USP3, USP39, USP42, USP54, UST, UTP18, UVSSA, VAMP5, VARS1, VARS2, VAT1, VDAC2, VEPH1, VEZT, VKORC1, VMP1, VPS11, VPS13D, VPS18, VPS33A, VPS33B, VPS37B, VPS37C, VTI1A, WASF2, WASF3, WDPCP, WDR1, WDR12, WDR33, WDR59, WDR6, WDR74, WDR76, WDSUB1, WFS1, WHR1, WRAP53, XDH, XPO1, XPO7, XTBD1, YBX3, YDJC, YKT6, YTHDF3, ZBED8, ZBTB12, ZBTB20, ZBTB35, ZBTB38, ZBTB4, ZC2HC1C, ZC3H12A, ZC3H8, ZC3HAV1L, ZDHHC18, ZDHHC6, ZDHHC8, ZEB1, ZEB2, ZFAND6, ZFP36L2, ZFYVE1, ZMAT5, ZMIZ2, ZMPSTE24, ZNF12, ZNF142, ZNF195, ZNF20, ZNF211, ZNF219, ZNF22, ZNF292, ZNF3, ZNF318, ZNF329, ZNF33A, ZNF34, ZNF37A, ZNF395, ZNF415, ZNF487, ZNF507, ZNF512B, ZNF517, ZNF552, ZNF611, ZNF628, ZNF639, ZNF646, ZNF652, ZNF653, ZNF665, ZNF668, ZNF688, ZNF764, ZNF774, ZNF775, ZNF777, ZNF800, ZNF821, ZNF843, ZNF846, ZNHIT1, ZNRD2, ZNRF1, ZPR1, ZSCAN20, ZSCAN21, ZSWIM8, ZYX

Column: 41467_2025_64070_MOESM4_ESM.xlsx-2B_HCM-Gene
Genes (1766): AAGAB, AAK1, AAMP, AARS2, ABCB6, ABCB9, ABCD4, ABCE1, ABHD1, ABHD11, ABHD16A, ABI3BP, ACAA2, ACAD10, ACAD11, ACADSB, ACAP1, ACHE, ACIN1, ACLY, ACOT13, ACOX3, ACP1, ACP2, ACSL1, ACSS2, ACTA2, ACTL6A, ACTR8, ACYP1, ACYP2, ADAMTS12, ADAMTS7, ADAP2, ADAT1, ADCY4, ADGRA3, ADGRF3, ADM, ADO, ADRA1B, ADRM1, AFG2A, AGFG2, AGO2, AGT, AGTRAP, AHCY, AHDC1, AHNAK, AK7, AKAP12, AKIRIN2, AKTIP, ALDH6A1, ALG5, ALG9, ALPK1, ALS2, AMACR, AMPD3, AMZ1, ANAPC1, ANAPC10, ANAPC4, ANKH, ANKIB1, ANKRD13A, ANKRD27, ANKRD28, ANKRD34A, ANKRD35, ANKRD40, ANKRD50, ANKRD53, ANKRD7, ANKS1A, ANKS6, ANP32B, ANP32E, ANPEP, ANTKMT, ANXA4, ANXA6, AOPEP, AP1AR, AP1G2, AP3D1, AP3S1, AP3S2, AP4M1, APOC1, APOLD1, APPL1, AQP1, ARAP1, ARF5, ARFGAP2, ARHGAP12, ARHGAP25, ARHGAP26, ARHGAP39, ARHGAP42, ARHGEF12, ARHGEF25, ARHGEF26, ARHGEF3, ARHGEF7, ARID3B, ARID4A, ARID5B, ARL16, ARL2, ARL3, ARLN, ARMC1, ARMC5, ARMC6, ARMC8, ARPC2, ARPC5, ARPIN, ARRDC4, ASAP3, ASGR1, ASIC1, ATAD1, ATF7IP, ATG12, ATG16L2, ATG3, ATG5, ATL1, ATP13A1, ATP1B3, ATP5F1B, ATP5MC1, ATP6V0A1, ATP6V0A2, ATP6V0E1, ATP6V1A, ATP8B3, ATPSCKMT, ATRAID, ATXN1, ATXN2, ATXN2L, ATXN7, ATXN7L1, AXL, AZI2, B3GALNT1, B3GALT2, B3GNT8, B4GALNT1, B9D2, BABAM1, BACC1, BACH1, BAG2, BAZ1A, BAZ1B, BAZ2A, BCAP29, BCAR1, BCAS2, BCAS3, BCDIN3D, BCKDHA, BCKDK, BCL2L11, BCL2L2, BCL7B, BCL9L, BCR, BDH2, BDP1, BHLHE41, BLM, BLOC1S1, BLOC1S2, BLTP1, BLTP3A, BMAL2, BMP1, BMP2, BMPR2, BNIP1, BNIP2, BNIP3L, BOD1, BOLA1, BORCS5, BORCS7, BRAP, BRAT1, BRI3, BRIX1, BRPF3, BRSK2, BRWD1, BTBD10, BTBD19, BTBD9, BTD, BTF3L4, BUB3, BUD13, C11orf24, C12orf43, C12orf76, C14orf119, C18orf32, C1QTNF5, C1R, C1RL, C1S, C1orf167, C2, C2CD2L, C2orf42, C2orf68, C5, C5orf24, C6orf120, C6orf89, C8orf82, C9orf72, CAAP1, CABIN1, CACNA1G, CACNB2, CACNB4, CAD, CALCOCO2, CALCRL, CAMK1D, CAMLG, CAMSAP2, CAPG, CARF, CARM1, CARS2, CAV1, CAV2, CBLL1, CBX1, CC2D1B, CCDC102A, CCDC112, CCDC12, CCDC124, CCDC137, CCDC184, CCDC3, CCDC7, CCDC78, CCDC80, CCDC86, CCDC88A, CCDC92, CCDC97, CCHCR1, CCM2, CCNA1, CCND1, CCND2, CCNE1, CCNE2, CCPG1, CCT8, CD34, CD68, CD81, CDC16, CDC42EP3, CDC73, CDCA2, CDHR3, CDK12, CDK13, CDK14, CDK2, CDK2AP1, CDK4, CDK5RAP1, CDK6, CDK8, CDKL3, CDKN1A, CDKN1B, CDKN2B, CDKN2C, CEMIP, CENPW, CEP19, CERS2, CERS5, CFAP206, CFAP20DC, CFAP410, CFAP418, CFAP43, CFAP53, CFAP68, CFB, CFDP1, CFL2, CGREF1, CH25H, CHAMP1, CHCHD1, CHCHD5, CHD9, CHLSN, CHRAC1, CHRNA5, CIAO3, CIAPIN1, CIB2, CISD2, CITED2, CLCN6, CLCN7, CLDN15, CLDN6, CLEC14A, CLIC1, CLIC4, CLIP1, CLPTM1, CMTM6, CMTM7, CMTR2, CNBD2, CNNM2, CNP, CNPY2, CNPY3, CNPY4, CNTD1, CNTRL, CNTROB, COA3, COA7, COASY, COBLL1, COG5, COL13A1, COL18A1, COL4A1, COL4A2, COL8A1, COLGALT1, COMMD5, COMMD9, COPB2, COPS4, COPS6, COQ2, COQ9, CORO1C, COX19, COX5A, COXFA4L2, CPEB4, CPT1A, CRADD, CRAMP1, CRKL, CRTC1, CRTC3, CRYAB, CS, CSK, CSNK2B, CSPG4, CST3, CSTF2T, CTBP1, CTDNEP1, CTDSP1, CTDSPL2, CTNNBIP1, CTSD, CTTN, CXCL12, CYB5D1, CYB5D2, CYBC1, CYP51A1, CYTH1, CYTH3, DAB2IP, DAGLA, DAGLB, DAPK2, DBN1, DBNL, DCAF11, DCLK2, DCPS, DDAH2, DDB2, DDR1, DDX27, DDX47, DDX56, DDX59, DDX6, DEDD2, DENND2A, DEPP1, DGKA, DGKG, DGKH, DGKQ, DGKZ, DHODH, DHRS1, DHRS3, DHRS4L2, DHX16, DHX30, DHX36, DHX38, DHX58, DIXDC1, DLAT, DLST, DMGDH, DMPK, DMRTA1, DMTN, DMWD, DNAH2, DNAJA2, DNAJC14, DNAJC19, DNAJC30, DNAJC7, DOCK5, DOCK6, DOCK7, DOK4, DOT1L, DPAGT1, DPF3, DPH1, DPY19L3, DPY19L4, DPY30, DPYD, DPYSL2, DRC10, DRC3, DRC5, DSE, DTNBP1, DTX3, DUS4L, DUSP16, DUSP3, DUSP4, DUSP5, DXO, DYNLL1, DYNLRB1, DYNLT2, E4F1, EBF1, EBF2, ECE1, ECI1, EDEM2, EDNRA, EFCAB11, EGFLAM, EGR2, EHBP1, EHBP1L1, EHMT2, EIF2B2, EIF2B3, EIF4A3, EIF4E3, EIF4H, EIF5, ELAC2, ELF1, ELK4, ELL, ELMO2, ELN, ELP6, EML2, ENPP4, ENPP5, EP300, EPB41L1, EPB41L2, ERBB2, ERBB3, ERICH6, ERLIN1, ERMARD, ESYT3, ETS1, ETV1, EXOC8, EXOSC10, EXOSC3, EXOSC5, EXOSC8, EZH1, F12, F2R, FAAP20, FABP5, FADS1, FADS2, FADS3, FAF1, FAH, FAIM2, FAM117B, FAM133B, FAM135A, FAM13B, FAM167A, FAM184A, FAM219B, FAM220A, FANCE, FANCI, FAS, FBXL20, FBXL22, FBXO24, FBXO46, FBXO48, FBXW2, FBXW7, FCHO1, FDPS, FDX1, FDXACB1, FEM1B, FEN1, FES, FGD6, FGF1, FGFRL1, FHIP1A, FHIP2B, FHL3, FIS1, FKBP7, FKBP8, FLOT1, FN1, FNDC3B, FNIP1, FOCAD, FOS, FRAS1, FRMD5, FSIP1, FTO, FURIN, FUS, FXN, GABARAPL1, GABARAPL2, GAK, GAL3ST4, GALNT5, GAS6, GATA4, GATAD1, GATAD2A, GCA, GCAT, GCH1, GDF15, GDF5, GEM, GET1, GGT7, GIT2, GJA1, GLCE, GLI1, GLTP, GM2A, GMCL1, GMEB1, GMIP, GNG7, GOPC, GORAB, GOSR2, GPANK1, GPATCH1, GPATCH3, GPBP1, GPC2, GPD2, GPER1, GPN2, GPR146, GPR157, GPR19, GPR3, GPR63, GPT2, GPX3, GRB14, GRIK4, GRK5, GRPEL1, GSTO1, GSTO2, GTF2B, GTF2H4, GTPBP8, GUCD1, GUCY1A1, GUCY1B1, GYPC, GZF1, H2AC20, H2AX, H2BC21, HACE1, HACL1, HADHA, HADHB, HAGHL, HAUS8, HBP1, HCFC1R1, HDAC4, HDDC3, HDIP1, HERC1, HERC4, HERPUD1, HEY2, HGS, HHAT, HIBADH, HIC1, HIF1A, HINFP, HINT3, HIP1R, HIPK1, HIPK2, HIVEP2, HLA-C, HLX, HMBS, HMG20A, HMG20B, HMGCR, HMGN1, HNRNPF, HNRNPUL1, HNRNPUL2, HOMER1, HPR, HSP90AB1, HSPA1A, HSPA1B, HSPA1L, HSPA6, HSPA8, HSPB2, HSPG2, HTRA1, HYKK, HYOU1, ICA1L, ICE1, IDH2, IDUA, IER3, IFIH1, IFIT1, IFIT2, IFIT3, IFIT5, IFITM10, IFRD1, IFT140, IFT43, IFT70A, IFT80, IFTAP, IGF1R, IGF2BP2, IGFBP3, IGFBP7, IGFBPL1, IGHMBP2, IKZF4, IKZF5, IL1B, IL1RAPL1, IL6R, ILRUN, IMP3, IMPACT, ING1, ING2, INPP5B, INPP5K, INSIG1, INTS8, IP6K2, IPO13, IQCE, IQCH, IQCN, IQGAP2, IRF1, IRF2BPL, IRS2, IRX5, ISCU, ITGA10, ITGA3, ITGA7, ITPK1, ITPKA, IWS1, IZUMO4, JADE1, JADE2, JAG1, JAGN1, JDP2, JMJD1C, JMY, JPH2, KANK2, KARS1, KAT2A, KAT5, KAT8, KBTBD6, KBTBD7, KCNIP2, KCNK3, KCNMB4, KCTD20, KCTD6, KCTD9, KDELR2, KHDC1, KHK, KHNYN, KIAA0232, KIAA0319, KIF14, KIF20B, KIF22, KIF9, KIFAP3, KLC2, KLHL11, KLHL18, KLHL21, KLHL26, KLHL42, KLHL9, KMT2A, KNTC1, KPNA4, KRIT1, KTN1, KXD1, L3MBTL1, LAMC2, LAMTOR4, LARP1B, LASP1, LBH, LDLR, LDLRAD3, LEMD2, LGALS1, LGI2, LHFPL2, LIFR, LIMK1, LIN52, LIN54, LIPA, LIX1L, LMBRD1, LMCD1, LMNA, LMOD1, LNX1, LONP2, LOX, LOXL1, LPCAT2, LPCAT3, LRCH4, LRIG1, LRP1, LRRC14, LRRC20, LRRC32, LRRC74B, LRRD1, LRTOMT, LSM2, LSM4, LSM6, LSM8, LTB4R, LTB4R2, LTBP3, LTO1, LUC7L3, LY6G5C, MACF1, MAD2L1, MAD2L2, MADD, MAEA, MAGI3, MALL, MAN2A2, MAN2C1, MANBA, MANEA, MAP1LC3A, MAP1S, MAP2K5, MAP3K1, MAP3K11, MAP3K6, MAP3K7CL, MAP3K8, MAP4, MAP4K5, MAPK13, MAPK14, MAPT, MARK4, MAT2A, MBD6, MBLAC1, MCC, MCCC2, MCFD2, MCM7, MDC1, MDFIC, MDGA1, MECOM, MED1, MED10, MED13, MED15, MED6, MEIS1, MERTK, MET, METAP2, METTL14, METTL4, MEX3C, MFGE8, MFN1, MFSD1, MFSD12, MICA, MIEN1, MIER3, MISO1, MKS1, MLH3, MLKL, MLLT3, MLST8, MLX, MLXIP, MLXIPL, MMAA, MME, MMP19, MOB3A, MOB3B, MOK, MON1B, MORC2, MORF4L1, MORN1, MORN3, MOXD1, MPHOSPH9, MPI, MPV17L2, MRAS, MRGPRF, MRPL12, MRPL18, MRPL21, MRPL9, MRPS14, MRPS15, MRPS31, MRTFA, MSH2, MSH5, MSH6, MSL2, MSRB1, MSX1, MTA2, MTAP, MTCH1, MTERF1, MTF1, MTFR1, MTHFR, MTLN, MTOR, MTRF1, MTRFR, MTSS1, MXD1, MXD3, MXI1, MYC, MYCBP, MYCBPAP, MYEOV, MYH10, MYH7B, MYO9B, MYOCD, MYRF, N4BP1, N4BP2L2, NAA16, NAA38, NAAA, NAB2, NACA, NAGLU, NAMPT, NANS, NAPB, NARF, NBEAL1, NCBP2, NCBP2AS2, NCKIPSD, NCOA5, NCOA7, NCR3LG1, NDC80, NDEL1, NDFIP1, NDFIP2, NDST2, NDUFA13, NDUFAF4, NDUFAF6, NDUFB10, NDUFB9, NDUFS5, NDUFV3, NEDD4, NEGR1, NEK9, NELFA, NEMF, NEMP1, NEU1, NFATC2, NFATC2IP, NFATC4, NFKB1, NFU1, NGF, NKIRAS2, NLGN2, NLRC5, NLRX1, NMD3, NME5, NME9, NOA1, NOL9, NOP9, NPC1, NPHP1, NPLOC4, NPM3, NPR2, NPR3, NR1H3, NR2C1, NR3C1, NRBF2, NRM, NRP1, NSMCE2, NSUN2, NT5C2, NUCB2, NUCKS1, NUDT17, NUDT6, NUMA1, NUP153, NUP93, NXPH4, NXT1, NYAP1, NYNRIN, OAZ1, OAZ3, OGFOD2, OLFML3, OPTN, OS9, OSBPL1A, OSBPL9, OSCP1, OSER1, OSMR, OTUD4, OTUD7B, P2RX4, P2RX7, P4HA1, PA2G4, PABPC4, PABPN1, PACSIN3, PAICS, PAK2, PALLD, PALM2AKAP2, PAM, PAPSS2, PARP4, PBX4, PCBP1, PCDH18, PCGF3, PCOLCE, PDCD4, PDE12, PDE3A, PDGFRA, PDHB, PDIA5, PDIK1L, PDLIM7, PDXK, PEAK1, PEX1, PEX10, PEX11A, PEX13, PEX5, PGF, PGLS, PHACTR4, PHB1, PHC2, PHF13, PHF19, PHLDB2, PHTF1, PHYHIPL, PIAS3, PIERCE2, PIGP, PIGU, PIGV, PIGX, PIK3C2A, PIK3CB, PIM3, PIP4K2C, PITPNM2, PITX2, PKM, PKN2, PKNOX1, PLCB2, PLCE1, PLEKHA3, PLEKHF1, PLEKHF2, PLEKHG1, PLEKHG3, PLEKHG5, PLEKHH3, PLEKHJ1, PLEKHO1, PLK2, PLK3, PLRG1, PMFBP1, PML, PNKD, PNMA2, PNPLA3, PNPLA8, PODXL2, POFUT2, POFUT4, POGZ, POLD2, POLM, POLR1B, POLR2A, POLR2B, POLR2C, POLR3D, POLR3GL, PON2, PPARG, PPAT, PPFIA1, PPIL1, PPM1L, PPM1N, PPP1CC, PPP1R15B, PPP1R16A, PPP1R18, PPP1R37, PPTC7, PRDM1, PRDM16, PRDX3, PREB, PRIM2, PRKCE, PRKCH, PRKCSH, PRKRA, PROCR, PRPF19, PRR5L, PRR7, PRRX1, PRXL2A, PRXL2B, PSAP, PSMB4, PSMB9, PSMC3, PSMC3IP, PSMD3, PSMD5, PSMD6, PSMD9, PSME4, PSMG1, PSORS1C1, PTEN, PTGES3, PTGS1, PTK2, PTPN1, PTPN23, PTPN9, PTPRF, PUS10, PWP1, PXMP4, PXT1, PYGO1, PYM1, QPCTL, R3HDM2, RAB1B, RAB23, RAB27A, RAB29, RAB3IL1, RAB5C, RABEP1, RABEP2, RAC1, RAD1, RAD18, RAD50, RAD51C, RAG1, RAI1, RALGAPA1, RALY, RANBP1, RASL11A, RASSF4, RBL2, RBM48, RBM7, RBM8A, RBMS1, RBMS2, RBPJ, RCAN1, RCC1, RDH5, RECQL4, REEP3, REEP4, RELA, RELT, RER1, RERE, REST, REXO1, RFTN1, RFTN2, RFWD3, RFXAP, RGL1, RGS19, RGS4, RGS9BP, RHBDD1, RHOBTB1, RHOF, RICTOR, RILPL2, RNF146, RNF181, RNF185, RNF215, RNF217, RNF26, RNF43, RNF6, RNGTT, RNLS, RNPEP, RNPS1, RO60, RPGRIP1L, RPL10A, RPL17, RPL19, RPL21, RPL27A, RPL41, RPL8, RPLP1, RPP14, RPP25, RPRD1A, RPS10, RPS2, RPS21, RPS25, RPS26, RRP1, RSAD1, RSBN1, RSPH3, RSRC1, RSRC2, RSU1, RTN2, RTN3, RTN4, RUSC1, RYBP, S1PR3, SACM1L, SAE1, SAMD9, SAMD9L, SAMM50, SART3, SAT2, SAV1, SCAMP1, SCAND1, SCAP, SCYL1, SDF2L1, SDHAF4, SDR39U1, SEC14L2, SEC23IP, SEC24C, SEC24D, SEC31A, SEMA5A, SEMA5B, SENP3, SEPTIN6, SEPTIN9, SERPINH1, SERTAD4, SESN2, SETD1A, SETD2, SETD9, SETDB1, SF3A2, SF3A3, SF3B4, SFR1, SFXN2, SGMS1, SGTA, SH2B1, SH2B2, SH2D4A, SH2D6, SH3BP4, SH3PXD2A, SH3YL1, SHB, SHBG, SHISA4, SHQ1, SIAH1, SIK3, SIN3A, SIPA1, SIPA1L1, SIRT1, SIVA1, SIX5, SKIC2, SLC15A3, SLC16A11, SLC16A13, SLC16A3, SLC1A4, SLC22A3, SLC22A4, SLC25A10, SLC26A4, SLC2A4, SLC30A3, SLC35A1, SLC35A5, SLC35B2, SLC35G1, SLC36A4, SLC37A4, SLC39A13, SLC3A2, SLC41A1, SLC4A7, SLC5A6, SLC9B1, SLC9B2, SLK, SLX9, SMAD3, SMAD4, SMAD9, SMAP1, SMARCA4, SMARCC1, SMARCD1, SMARCE1, SMC3, SMC4, SMG6, SMG7, SNAPC1, SND1, SNF8, SNRNP27, SNRNP35, SNRPC, SNRPD2, SNRPD3, SNUPN, SNW1, SNX11, SNX33, SOCS2, SOCS4, SOCS6, SOD2, SORCS2, SOX5, SPATA20, SPC24, SPCS3, SPECC1L, SPESP1, SPICE1, SPIN2B, SPMAP2L, SPPL2B, SPRED1, SPRED2, SPRTN, SPRY1, SPRY2, SPTB, SQLE, SRBD1, SRD5A1, SREBF1, SRFBP1, SRM, SRP72, SRPK1, SRR, SRRM1, SRRM2, SRRT, SRSF3, SRSF4, SRSF5, SRSF9, SSH1, SSPN, SSTR1, ST3GAL4, ST3GAL5, ST6GAL1, ST7, STAG1, STAG3, STAM, STAMBPL1, STARD10, STARD3, STAT2, STAT3, STAT6, STIP1, STK10, STMN1, STOM, STOML1, STX18, STX1A, STX1B, STX4, SUCO, SUGP2, SULF2, SUOX, SUPT4H1, SVEP1, SYCE1L, SYMPK, SYNCRIP, SYNGR3, SYNPO2L, TAB2, TAF11, TAF12, TAF6, TAP1, TASOR, TATDN1, TAX1BP1, TBCCD1, TBKBP1, TBL2, TBL3, TBX2, TBXAS1, TCAF1, TCEA2, TCF19, TCHP, TCN2, TCOF1, TDP1, TDP2, TDRD3, TECPR1, TEFM, TELO2, TENT4A, TENT5A, TERF2IP, TEX14, TEX261, TGFB1, TGFB3, TGOLN2, THAP2, THAP3, THAP9, THBS2, THEMIS2, THOC6, THOC7, THOP1, THTPA, TIA1, TIFA, TIMM17A, TINF2, TJP2, TLCD5, TM2D1, TMBIM1, TMBIM6, TMED10, TMED2, TMED7, TMEM109, TMEM132A, TMEM150A, TMEM17, TMEM170A, TMEM175, TMEM18, TMEM200B, TMEM222, TMEM231, TMEM258, TMEM41A, TMEM43, TMEM9, TMEM91, TNFRSF12A, TNFRSF14, TNFSF13, TNIP1, TOLLIP, TOM1L2, TOMM40, TP53, TP53INP1, TPCN1, TPCN2, TPK1, TRAF1, TRAF6, TRAF7, TRAK2, TRAPPC1, TRAPPC13, TRAPPC14, TRAPPC4, TRAPPC6A, TRAPPC9, TRIB1, TRIM4, TRIM44, TRIM56, TRIM59, TRIOBP, TRIP6, TRMO, TRMT11, TRMT2A, TRMT44, TRNAU1AP, TRPC4AP, TSEN2, TSLIG3B, TSPAN14, TSPAN3, TSPAN31, TSPAN9, TSPYL4, TSSC4, TTC3, TTC7A, TTC9C, TTK, TTLL5, TTYH3, TUBB, TUBB2A, TUBG1, TUBG2, TUFM, TUG1, TXN, TXNDC12, TXNDC15, TXNIP, TXNL4B, UBA2, UBA5, UBA52, UBASH3B, UBE2B, UBE2D1, UBE2D3, UBE2E2, UBE2L3, UBE2Q1, UBE2Z, UBN2, UBQLN2, UBXN11, UCHL5, UFL1, UFSP1, ULBP3, UNC13A, UNC45A, UNKL, UPF3A, UQCC4, UQCR10, UQCR11, USE1, USP12, USP13, USP16, USP3, USP37, USP39, USP42, UST, UTP6, VAMP5, VARS1, VARS2, VDAC1, VDAC2, VEGFA, VEGFC, VEPH1, VEZF1, VEZT, VGLL4, VKORC1, VPS11, VPS13C, VPS25, VPS37B, VPS37C, VPS37D, VPS45, VWA7, VWA8, VWDE, WASF2, WBP1L, WBP4, WDHD1, WDR12, WDR27, WDR33, WDR75, WDR76, WDR90, WDR93, WDTC1, WEE1, WFS1, WHR1, WIPI2, WRAP53, XPO1, XPO7, XTBD1, YBX3, YDJC, YIPF2, YKT6, YTHDC2, YTHDF2, YTHDF3, ZBTB1, ZBTB11, ZBTB12, ZBTB14, ZBTB20, ZBTB25, ZBTB38, ZBTB4, ZBTB48, ZC2HC1C, ZC3H10, ZC3H12C, ZC3H4, ZC3H8, ZCCHC24, ZCCHC7, ZCCHC8, ZCWPW2, ZDHHC18, ZDHHC8, ZEB1, ZEB2, ZFAND2A, ZFAND2B, ZFAND3, ZFAND6, ZFC3H1, ZFHX2, ZFYVE16, ZKSCAN1, ZKSCAN5, ZMAT5, ZMIZ1, ZMIZ2, ZMPSTE24, ZMYND8, ZNF160, ZNF19, ZNF248, ZNF25, ZNF251, ZNF292, ZNF3, ZNF32, ZNF33A, ZNF34, ZNF37A, ZNF394, ZNF415, ZNF438, ZNF474, ZNF507, ZNF517, ZNF526, ZNF552, ZNF578, ZNF641, ZNF646, ZNF652, ZNF664, ZNF665, ZNF668, ZNF677, ZNF696, ZNF7, ZNF76, ZNF765, ZNF774, ZNF776, ZNF808, ZNF814, ZNF821, ZNF839, ZNF843, ZNF845, ZNF888, ZNRD2, ZPR1, ZRANB2, ZSCAN20, ZSCAN21, ZSCAN30, ZSWIM8, ZXDA, ZZEF1
